Paper: PMC13781639
Source: Rummagene, which extracts columns of genes from supplementary tables. Genes are given as human symbols even where the study used another organism, and not in the table's order.

Column: ADVS-9999-e78828-s001.xlsx-Metabolic_down_genes-gene_name
Genes (171): ALDH2, LIPT2, CYP1A1, HOGA1, CYP39A1, CYB5R2, AGXT2, ASL, LRAT, ACSL5, GNE, IDNK, DHODH, PANK1, ACADL, ACAT1, CNDP1, ST6GAL2, PLAAT3, GCH1, ADCY1, LCAT, NADK2, AKR7L, ASPDH, SULT1E1, MLYCD, KHK, CYP2B6, LDHD, FXN, ACSM5, SRD5A2, CYP2C18, ADH1A, ECHS1, ACSM3, FOLH1, ADH1B, ABAT, ST3GAL6, PDE11A, ACAA1, ALDH1B1, HSD17B6, ALDH8A1, CPT2, CYP2C19, NAT2, DMGDH, TREH, GOT2, CYP2E1, TKFC, DBH, CDA, AKR7A3, SHPK, SHMT1, PDE2A, PTS, ALPL, LIPC, DCXR, ACADM, ALLC, ASPA, HMGCL, GRHPR, AGL, ACOX2, GAMT, PNPLA7, CBR4, PC, QDPR, COMT, CYP1A2, ALDOB, ACSL1, ACADVL, PLPP3, FBP1, PDE7B, CYP26A1, CYP2C9, HAO2, GLUD1, NNMT, UROC1, CHST4, MAN1C1, ENO3, HSD17B2, FTCD, PHGDH, AGPAT2, SAT2, EPHX2, BCKDHB, HAAO, ALDH1L1, AKR1D1, ALDH6A1, SELENBP1, ENPP1, UGP2, UGT2B7, SUCLG2, CAT, AOX1, RBKS, IDO2, SARDH, KMO, NMRK1, HK3, CYP3A4, SDHB, PEMT, MOGAT2, MVK, MMAB, UPB1, CBS, GPD1, NDST3, AKR1C8, TH, CYP8B1, HAGH, ACADSB, GSTZ1, GPHN, ADH6, HS3ST3B1, ARG1, GSTM2, GCDH, HSD3B2, ADCY10, MTHFD1, EHHADH, ACADS, INMT, CH25H, CTH, B3GAT1, MTHFD2L, UGT2B10, ACYP2, CSAD, MOGAT1, GDA, GPT, FMO3, ADK, RDH16, ADH4, NAT1, FPGS, RDH5, SMPD3, LIPG, CYP2C8, ALAS1, ACAA2, AADAT, PGM1, GPT2, ADH1C

Column: ADVS-9999-e78828-s001.xlsx-Metabolic_up_genes-gene_name
Genes (104): PLCB1, B3GNT5, GLA, GLS, DGKI, ST8SIA1, ELOVL7, ASRGL1, PYGB, PAFAH1B3, IDO1, SMOX, FUT2, SPHK1, PFKFB4, PLOD3, DTYMK, TKT, GDPD1, GARS1, PYCR1, COXFA4L2, BLVRA, FDPS, DCK, ENPP4, DHRS9, PKM, GCNT3, FUT1, GALNT10, ELOVL5, MECOM, CYP27B1, BCAT1, CPT1C, UCK2, PDE1C, EZH2, BCAT2, HS3ST2, CA12, PSPH, PLCD3, GCNT2, IMPDH1, PFKFB2, ATP6V1C1, P4HA2, PIK3C2B, CYB5R1, DNMT1, PRXL2B, ACSS1, DARS2, DEGS1, GM2A, ACSL4, ENPP2, DNMT3B, AKR1B10, GNPDA1, LPL, ITPKA, SOAT2, ADCY7, PLA2G4C, HKDC1, ADA, ACHE, PLCH1, THEM5, AKR1C3, IL4I1, MOGAT3, MAN2B1, LPGAT1, ACLY, RRM2, SMYD3, PLCE1, B3GNT3, CYP17A1, DGKH, ALDH1L2, VNN2, TK1, B4GALNT1, ASNS, MTMR7, CHST11, FADS2, INPP5J, EPRS1, UGT2B11, B3GALNT1, PIGC, ST6GALNAC4, FMO1, SQLE, NQO1, TXNRD1, G6PD, GPAA1
